Paper: PMC12691322
Source: Rummagene, which extracts columns of genes from supplementary tables. Genes are given as human symbols even where the study used another organism, and not in the table's order.

Column: cells-14-01858.nxml-Table_2-Immune_Checkpoint
Genes (7): LAG3 CD96 TIGIT CISH SIGIRR HAVCR2 AHR
